Source: Rummagene, which extracts columns of genes from supplementary tables. Genes are given as human symbols even where the study used another organism, and not in the table's order.

Genes (544): ABCA2, ABLIM3, ACO1, ACSL4, ACVR1, AEBP2, AFG3L2, AGAP1, AGPAT3, AKT2, ALDH5A1, ALG6, ALKBH2, ALOX5, AMOTL1, ANGPT1, ANKRD10, ANKRD13C, ANXA11, ARG2, ASCC2, ASPNAT, ATG4A, ATG4C, ATM, ATN1, ATP5F1E, ATP5MC2, ATRNL1, ATXN2L, AURKAIP1, AURKB, BAG3, BAZ2B, BCHE, BCLAF1, BCORL1, BLTP2, BMPR2, BPIFC, BPNT2, BSDC1, BST2, BTBD17, C2CD3, C2CD4C, CA14, CACNA1E, CACNB2, CACNG4, CADM2, CADM4, CALCRL, CALN1, CAMKK1, CASP10, CAV1, CBL, CBS, CCDC18, CCDC22, CCDC88A, CCDC91, CCK, CCNB1IP1, CCR5, CD109, CD151, CD2, CD48, CD72, CD99L2, CDAN1, CDH9, CDK18, CDK5RAP2, CDKN3, CDPF1, CDR2L, CELSR3, CEMIP2, CENPC, CERK, CFAP97, CH25H, CHD9, CHL1, CLK1, CLPTM1, CLVS2, CNIH1, CNOT6, CNOT6L, COL11A2, COMMD4, COPG1, COPS2, COQ5, COX7A1, CPEB4, CPNE5, CREBRF, CREBZF, CRYBG2, CSF2RB, CSNK1G1, CSRNP3, CUL5, CWC27, CWF19L2, CXCL9, CYTH4, DAB2, DAGLB, DAXX, DCLRE1C, DCUN1D1, DCUN1D5, DENND2D, DERL2, DHCR24, DHX36, DIDO1, DIMT1, DMXL1, DNAH10, DNAH2, DNAJB2, DNAJC21, DNM3, DOC2B, DOK5, DPPA5, DYNLT3, EBAG9, EEF1AKMT2, EEF2, EFHD2, EFNA1, EHMT1, EIF2AK2, EIF3M, ELAVL4, ENGASE, EP400, EPHA7, ERF, ERP44, ERRFI1, EXOSC7, FABP4, FABP7, FAH, FAM171B, FAM181B, FAM3C, FAM76B, FAM78A, FBXO31, FBXW10B, FEM1B, FGF12, FLII, FLNA, FMN2, FNIP1, FOXA3, FOXF1, FOXJ1, FOXO4, FRA10AC1, FSTL5, FXR1, FYCO1, FZD3, GABRG2, GBP1, GBP7, GCKR, GFM1, GKAP1, GLI3, GLRA3, GNA12, GNL3, GPAT4, GPATCH11, GPR180, GRAMD2B, GRK5, GSE1, GSTO1, GTF2A1, GTF3C4, GULP1, HAS1, HDGFL1, HECTD1, HECTD4, HECW2, HIF3A, HIPK4, HOOK1, HOOK3, HOXA13, HOXA6, HPRT1, HS3ST3B1, HSDL1, HSPA4L, IBTK, IER5, IFT74, IFT80, IKZF2, IL17D, ING5, INSIG2, INTS1, IPMK, IRGQ, ISOC2, ITCH, ITGB2, ITLN2, JCHAIN, KBTBD3, KCNJ3, KCNJ4, KCNK16, KCNMB3, KCTD11, KHDRBS3, KIAA0930, KIAA1671, KIF26B, KIF3A, KLF13, KLHDC2, KLK4, KMT2C, KMT5B, KRAS, KRIT1, KRT10, LANCL1, LDLR, LENEP, LGALS8, LONRF2, LOXL2, LPCAT3, LRRC18, LRRC27, LRRC47, LRRC49, LRRC75A, LRRCC1, LRRK1, LRRTM3, LSM4, LUM, MACROD2, MANEA, MAP3K5, MAPK10, MARK4, MAST2, MBP, MBTD1, MCF2, MCFD2, MECP2, MED28, MED30, MFNG, MGST1, MICAL2, MICAL3, MICU3, MIF4GD, MINDY3, MIX23, MKI67, MMAB, MOGAT2, MOK, MORC3, MOSPD1, MPPED1, MRPL41, MT-CO1, MT-CO2, MT-CO3, MT-CYB, MT-ND1, MT-ND2, MT-ND3, MT-ND5, MTERF1, MUC1, MYH7B, N4BP2, NBEA, NCAM2, NDUFC1, NECTIN1, NEUROD2, NFASC, NFE2L1, NFKBID, NOC3L, NOL4, NOP58, NOS1, NPAT, NR2C1, NR5A2, NRBF2, NRG3, NRIP3, NT5C1A, NT5E, NUMA1, NUP210, NXN, OAS1, OBSL1, OLA1, ORC4, OSGIN2, OTOP1, OTUD6B, OXR1, P2RX6, P2RY14, PABIR2, PAK1IP1, PANK1, PAPSS2, PAQR4, PCM1, PCSK9, PDCD1, PDE5A, PDHA1, PDIA5, PDIK1L, PDS5B, PDXK, PDZD4, PEX11A, PEX5, PGPEP1, PHEX, PHF21B, PHIP, PKD2, PLCB1, PLD2, PLEKHA5, PMS1, POLR2G, PP2D1, PPIG, PPIP5K2, PPM1F, PPP1R9A, PRDM1, PRIM1, PRPF4, PRPF40A, PRR14L, PRRC2B, PRXL2A, PSMD4, PTDSS1, PTGES, PTPN4, PTPN5, PXDC1, QTRT2, RAB11A, RAB20, RAB27B, RAB2B, RAI2, RASAL1, RASGRP1, RASSF8, RBMS3, RECK, RECQL, REG3G, RGS17, RHBDD3, RHBDL3, RICTOR, RIF1, RILP, RNASEH2B, RNF138, RNF215, RNLS, ROCK2, RPH3A, RPL10A, RPL22L1, RPS14, RPS3, RPS6KA3, RRP1B, RTN2, RTN3, S100A14, SALL2, SCAPER, SCUBE1, SENP3, SEPHS2, SGIP1, SGSM2, SH2B2, SHROOM4, SIAH3, SIGLEC10, SIGLEC15, SKI, SLC19A2, SLC22A23, SLC44A5, SLC45A4, SMARCA5, SMARCD1, SMC6, SMCHD1, SMS, SNAPC1, SNRNP40, SNX13, SNX22, SOCS5, SOX11, SPATA2, SPATA20, SPRYD7, SPSB1, SRF, SRRM2, SRSF2, SSH2, SSX2IP, STK3, STK33, STK35, SUCO, SYNGAP1, SZRD1, TAF5, TAPBP, TASOR, TBC1D13, TBC1D15, TBCD, TBKBP1, TBX4, TENM1, TET1, TFR2, TGFBRAP1, TIA1, TLCD3B, TLCD4, TMEFF1, TMEM109, TMEM170B, TMEM219, TMEM229B, TMEM39A, TMF1, TMTC4, TNNT2, TOMM20L, TOX3, TP53, TPPP, TRDMT1, TRIM23, TRIQK, TRPC4, TRPC4AP, TRUB1, TSFM, TSNAX, TSPAN12, TTC14, TTC3, TTC33, TTC7A, TTLL3, TTLL7, TUB, TUBB2B, TUBB4B, TULP4, UBE2Q2, UCHL3, USP1, USP42, VAMP1, VASH1, VKORC1L1, VPS26A, VPS37B, VPS50, VWA5B1, WAS, WDR25, WDR82, WNT2B, WNT8B, WSCD1, WWC3, XAF1, XPA, ZAR1, ZBTB10, ZBTB11, ZBTB17, ZBTB49, ZC3H12C, ZFHX3, ZFHX4, ZFP64, ZMYND12, ZNF212, ZNF275, ZNF316, ZNF394, ZNF507, ZNF654, ZNF677, ZNF853, ZSWIM7
Column: 41598_2019_49521_MOESM2_ESM.xlsx-Supplementary_Table_1-Unnamed_1
Caption: differentially expressed (p < 0.05) genes between the HR and LR groups (Supplementary Table **S1**)  Supplementary Table 1, Supplementary Table 2, Supplementary Table 3

Genes (457): ABCC4, ACBD6, ACIN1, ACSF2, ACTMAP, ACVR1B, ADAMTS10, ADAMTS2, ADD2, ADPRM, ADRA2A, ADRA2C, ADRM1, AFF2, AGBL3, AGPAT4, AIRIM, ALAS1, ALOXE3, ANKFN1, ANKRD10, AOPEP, APOA1, ARL10, ARL2, ARL4C, ARL6IP5, ATG12, ATG7, ATP1B2, AURKAIP1, AURKB, BAG1, BAG6, BCAS4, BCL11A, BCL2L1, BCL2L15, BCL2L2, BCL7A, BCL7C, BID, BIRC6, BLCAP, BNIP2, BOC, BOD1L1, BRCC3, C4orf46, C5AR2, CADM2, CADM3, CADM4, CARMIL1, CASR, CCDC134, CCM2, CCND2, CCNL2, CD209, CD247, CD59, CD99, CDK20, CDON, CENPW, CEP68, CFAP418, CGREF1, CHCHD3, CHFR, CHPF2, CHRAC1, CINP, CISH, CITED1, CITED2, CKB, CMC4, CNOT4, CNR2, CNTRL, COG7, COL27A1, COPS6, COX6B1, CRYBG2, CSGALNACT2, CSNK2B, CTDNEP1, CXCL2, CYCS, CYP11A1, CYREN, CZIB, DCAF11, DDIT4, DERL2, DHX9, DIDO1, DNAJA3, DNAJB5, DNMBP, DRG2, DTNBP1, DYNLL2, ECM1, EDF1, EDRF1, EEF1B2, EFNA1, EHD1, EIF3F, EIF3M, ELK1, ENHO, ENPP3, EPHA1, ESR1, ETV1, EVL, EZH1, EZH2, FABP3, FADD, FAH, FAM181A, FAM219A, FAM89A, FBXO6, FGD1, FGL2, FKBP14, FMO1, FOLH1, FOXK2, FRAS1, FRMD3, FRRS1, FXR2, GALNT2, GATA3, GBGT1, GDF9, GFRA1, GGA3, GLG1, GLIS3, GMNN, GNB5, GNG2, GOT1, GPATCH3, GPR88, GRID2, GRIN1, GSAP, GSG1L, GTF3C4, H1-0, HACL1, HAS1, HBZ, HDAC6, HDHD3, HEPACAM2, HERPUD1, HINT3, HK3, HNRNPAB, HOXA6, HOXC4, HS2ST1, HSCB, HSF2BP, HSPB8, IAH1, IFT172, IFT52, IFT80, IGFBP2, IGSF5, IKZF4, IL1RAP, ILDR2, INO80D, INPP4A, IP6K2, IPPK, IRS1, JMJD6, KCNA3, KCNK1, KCNQ4, KCTD7, KDELR2, KDM2B, KIF13B, KIF16B, KLHL14, KLHL40, KPNA6, LDAH, LIPT2, LNPK, LONP1, LPCAT3, LRRC1, LRRC47, LRRC61, LRRC75A, LSM14B, LZIC, MAGI1, MAGOHB, MALL, MAMLD1, MAN1A2, MATCAP1, MCF2L, MCM3, MCUR1, MDFI, MDFIC, MED27, METTL21A, MGAM, MICAL2, MLKL, MMAB, MMP23B, MPDU1, MPLKIP, MPRIP, MRPL14, MRPL52, MRPS10, MRPS15, MTARC1, MTCL3, MXRA7, MYL9, MYO1C, N4BP3, NCS1, NDUFB9, NEK11, NELFCD, NEURL2, NFATC2IP, NFIX, NFKBIA, NGEF, NID1, NISCH, NLE1, NOL4, NPR3, NR6A1, NREP, NRXN2, NSDHL, NTNG1, NTPCR, NUAK1, NUBPL, NUDT4, NUMBL, NUTF2, OAS1, OAS2, OLA1, OSGEP, OTUD3, OTULIN, OXNAD1, PAF1, PANK1, PAPPA, PCDH17, PCGF6, PCID2, PDGFRL, PDIA5, PDIA6, PELI2, PEX5, PGS1, PHB2, PHKA1, PIEZO2, PIGY, PITPNM3, PKP1, PLEKHA6, PLPP1, PLXDC2, PMS2, PNKP, PODXL, POLR2G, POLR2H, POR, PPME1, PPP1R15A, PPP1R35, PRKAB2, PRKAG3, PRKCB, PRKRIP1, PRLR, PSMA7, PSMD4, PSME3, PTDSS2, PTGFRN, PTMS, RAB5B, RAD51B, RALY, RBL1, RBL2, RBM19, RBPJL, RCOR1, RETSAT, RFTN2, RGS20, RHOBTB1, RING1, RNF114, RNF169, RNPS1, ROBO4, RPIA, RPL19, RPL28, RPL39, RPLP1, RPN2, RPS26, RPSA, RTN3, SAMM50, SAP18, SCML1, SCNM1, SEC23A, SEC61A1, SELENOP, SELENOW, SEMA4B, SEMA6A, SEZ6L, SF3A1, SFPQ, SFRP1, SGMS1, SKIC2, SLC12A7, SLC22A15, SLC25A37, SLC25A5, SLC26A6, SLC37A4, SLC39A11, SLU7, SLX4IP, SMAD2, SMAD3, SMOC2, SMTN, SNF8, SNRNP35, SNX18, SORBS2, SORCS1, SPACA9, SPEN, SPRYD4, SPTBN1, SRC, SRF, SRM, SRXN1, SSBP1, SSBP4, SSR3, STAT5B, STK38, STX5, STX6, SUMO2, SUPT20H, SYN2, SYT9, TADA2B, TAF3, TAL1, TANGO6, TARBP2, TBC1D13, TBL3, TCF7L2, TERB1, TIPARP, TMBIM1, TMEM120B, TMEM154, TMEM192, TMEM47, TMEM69, TMSB15A, TNC, TNIP1, TNK2, TOP6BL, TOR3A, TP53INP2, TP53RK, TRAPPC9, TRIM8, TRMT112, TRMU, TSC22D1, TTC4, TXNRD2, UBALD1, UBALD2, UBFD1, UBL5, UNC5C, UPF3B, USF1, USP30, USP40, UXS1, UXT, VAMP5, VMA21, WDR44, WDR47, WDR70, WSCD1, YBX1, YEATS2, ZBTB11, ZNF175, ZNF211, ZNF217, ZNF394, ZNF530, ZNF606, ZNF706, ZNF76, ZPLD1, ZXDC
Column: 41598_2019_49521_MOESM2_ESM.xlsx-Supplementary_Table_2-Unnamed_1
Caption: differentially expressed (p < 0.05) genes between the HR and LR groups (Supplementary Table **S1**)  Supplementary Table 1, Supplementary Table 2, Supplementary Table 3

Genes (14): ATG12, ATG7, ATP1B2, ATP5MC2, AURKB, CCK, GNA12, MOGAT2, OAS1, PCDH7, PRKAB2, PTGFRN, SRF, TP53
Column: 41598_2019_49521_MOESM2_ESM.xlsx-Supplementary_Table_3-Transcriptome_profiles_of_hypothalamus_and_adrenal_gland_linked_to_haplotype_related_to_coping_behavior_in_pigs
Caption: differentially expressed (p < 0.05) genes between the HR and LR groups (Supplementary Table **S1**)  Supplementary Table 1, Supplementary Table 2, Supplementary Table 3

Paper: PMC6736951
